Paper: PMC5849294
Gene lists read by software from the paper's tables and supplementary files (Rummagene). Names were converted to human gene symbols, whatever the organism studied; row order is not kept.

Column: pone.0193334.s002.xlsx-Table_A-Table_A_Probes_differentially_expressed_in_basal_AEC_versus_dAEC_collected_from_normal_lungs
Caption: 1B as expected [6] for differences in cell type and development. Table A in **S1 File**  Single file that contains supporting information Tables A–M.(XLSX)  Click here for additional data file
Genes (364): ARTN, CAPN5, TNFSF10, AGR3, ADM, HLA-F, PARM1, PRRX2, SLC35G2, CYP27B1, IL19, CCL22, COL9A2, KLK8, TMEM71, PPARGC1A, HLA-DMB, ENPP5, HLA-DRA, DCLK1, BMP4, FCGBP, TNFAIP2, ARRDC3, CHKA, GBP2, LAMC2, SUGCT, SCNN1B, ALDH3B1, PLEKHG7, CDCA7, SLC51A, SLC6A8, CDC25B, SLC34A2, MMP28, CDH13, CHST9, TNFRSF6B, TUBA4A, ZBED2, GJB4, IRAK3, VGLL3, PPP1R3C, CD74, ADAMTS9, SYT7, PNCK, IGFBP3, FAM13A, BPIFA2, CFH, NUSAP1, BMP3, ARMCX1, AGR2, TMPRSS2, IGFBP5, SPRR2A, KLK12, RARRES1, PPM1H, SELENBP1, APOL1, LRP8, MMP13, KLK10, MIA, PROCR, SERPINB2, ITPR1, EBI3, TRIB3, ADAM8, ANGPTL4, ARHGAP25, FEZ1, KRT16, CYP4X1, ATP10B, DDIT4L, KLK6, BPIFA1, TRNP1, KRT13, PLAUR, RAB26, ANXA3, CDC20, MMP7, CLIC5, ZBTB46, ALOX15, TCN1, F2RL1, FST, TAGLN3, ADIRF, STEAP2, ENPP4, MLPH, MAN1C1, RNASE7, LOXL4, TMC5, GSN, SPOCD1, MLKL, SGK1, SLC2A9, UBE2C, CEACAM5, ADAMTS1, SAA1, MUC1, ATOH8, UPK3B, AMOT, TCN2, DPYSL3, NMU, S100A3, SERPINA1, KRT17, CEACAM1, ERN2, PIP, SCGB3A1, VCAN, FAM149A, TF, DAPL1, PTPRZ1, RAET1G, CORO1A, CHST6, IGFL1, B3GNT6, IZUMO4, PDZK1IP1, PLEK2, MYC, SLC25A43, ECI2, TMEM74B, LIMCH1, SLC7A5, ADH1C, CLCF1, SMTN, SASH1, CFB, ELOVL4, GLIPR1, MAP2, MLLT11, GSTA2, RAET1L, CEP55, MYLIP, SPOCK2, KRT14, TMEM45B, MMP10, SOX2, CXCL6, CEACAM7, ALDH1L1, TOP2A, ALOX5, HLA-DRB4, TGFA, IFNLR1, NCAPG, MELK, CENPK, RAB37, DEPP1, TCIM, TGFB3, ADAM28, CLIC6, CX3CL1, IL1A, RHOU, SERPINB11, SLC44A4, FXYD5, ST6GALNAC1, LYLDT1, UBD, CCNB2, GSTA1, TGFB1I1, C9orf152, MPRIP, MGAT3, KRT6B, TYMS, TSPAN8, LRRC8C, NT5E, OSR1, PKP1, ATP12A, OLFM4, BCAS1, CYP26A1, ANXA10, SLC4A4, CARD10, PDE8B, PIGR, CYGB, APOL2, PLXNA2, GLIS3, KLK7, TNS3, CXXC5, CHPT1, CP, ID2, EMP1, MSMB, MFAP5, ADAM23, FOLR1, TPX2, WFDC2, SPARC, MTUS1, HS6ST2, BCL6, TFCP2L1, SHC4, TENT5A, TMEM140, HPGD, RRAGD, FADS1, FUT6, CCPG1, MUC5AC, NEURL3, CCNA2, PPP1R16B, RGS10, PIK3IP1, ADGRL1, AXIN2, ELFN2, ADSS1, FBLN2, FAM107B, BIRC3, CRYM, ADCY3, CA2, CLMB, SFN, PRSS37, CAMK1D, MXRA5, TRIM31, LGALSL, KRT6C, HSD11B2, CAPRIN2, DHRS9, KRT34, KIF13B, DNAJC12, NUPR1, KRT4, SLC16A9, SOX21, TMEM156, UCHL1, FBP1, CTSF, FOLR3, PLEKHS1, AKR1B10, NTM, TLE2, KCNJ2, GLUL, TMPRSS4, LGALS9, SOBP, CYSRT1, SEMA6A, ETS1, OLAH, ATP6V1B1, EEF1A2, CLCA4, CYP2S1, SERPINA3, LMO4, KLK5, TJP3, PCDH20, CRCT1, CAPN13, HES2, ENPP3, TMEM154, SEZ6L2, LRRC26, HLA-B, VTCN1, DUOX2, CSRP2, PODXL, PRC1, LYNX1, LIPG, MMP9, FHL1, CYP1A1, SELENOP, PSCA, G0S2, SLC15A2, SNCAIP, MAD2L1, FAM174B, IDO1, ASPM, FAM3D, SLC40A1, NIPAL4, CH25H, PROM1, BAG1, BPIFB1, SH2D5, DEPTOR, GPC4, ABI3BP, ALDH1A1, DUOXA2, PLAT, HBEGF, SPRR2F, TFF1, IL17C, SERPINB3, PALM, KRT81, RGS2, ITGB2, ABL2, CFI, CLDN10, PTGS2, SH3TC1, SPHK1, PLLP, MMP12

Column: pone.0193334.s002.xlsx-Table_C-Table_C_Differential_expression_of_genes_in_differentiated_and_basal_airway_epithelial_cells_collected_from_normal_donor_lungs_after_mechanical_injury
Caption: 1B as expected [6] for differences in cell type and development. Table A in **S1 File**  Single file that contains supporting information Tables A–M.(XLSX)  Click here for additional data file
Genes (82): CCL5, IL17C, SPRR1A, TNFAIP2, TRIM31, CXCL2, STX11, CSF2, CXCL10, IFIT2, RNASE7, FOSB, IL33R, IFIT1, TNFAIP3, IL1RN, TNF, HMOX1, RCAN1, NR4A2, ZC3H12C, ARL14, IL6, PPP1R15A, BIRC3, ABL2, NEURL3, GEM, SPRR2E, KCNJ2, HSPA6, KRTAP2-1, NFKBIZ, VNN1, TNFAIP6, C2CD4B, ICAM1, IL36G, CDH2, DRAM1, SPNS2, CSF3, PGBD5, NR4A1, CCL4L2, ADAMTS9, IL1A, ICAM4, MAP3K8, ATF3, RND1, IFIT3, OASL, ARL5B, PTGS2, IL19, IL1B, CCL28, KLF4, ADRB2, IDO1, SOD2, IL23A, ZC3H12A, SPRR2A, HBEGF, KRT80, NFKB2, SPRR2D, DUOXA2, CYP3A5, CCL2, RASD1, DUSP5, PLAUR, SPRR2F, TNIP3, IRAK2, NFKBIA, PDE4B, CD83, BPGM
